Paper: PMC11351110
Gene lists read by software from the paper's tables and supplementary files (Rummagene). Names were converted to human gene symbols, whatever the organism studied; row order is not kept.

Column: biomedicines-12-01766.nxml-Table_2-Genes
Genes (18): ABRAXAS1 ALKBH3 APEX1 DDB1 ERCC1 FANCF FANCG GTF2E2 HUS1 MMS19 NHEJ1 PARP1 RAD23A SEM1 TDP2 TP53 XAB2 XRCC5

Column: biomedicines-12-01766.nxml-Table_3-Genes
Genes (7): ALKBH3 FANCC NHEJ1 PARP1 RPA3 SWI5 XRCC6
